Paper: PMC8130542
Source: Rummagene, which extracts columns of genes from supplementary tables. Genes are given as human symbols even where the study used another organism, and not in the table's order.

Column: aab-64-53.nxml--Gene_name
Caption: Top 10 up- and down-regulated genes in adipose tissue of Zel (thin-tailed) compared to Ghezel (fat-tailed) sheep breedsIL6UnnamedLIPGHSPB7SCG5SAA1STC1CCL19NR4A3SOCS3SLC15A2LTFDNHD1MOGAT1LBPCYP4F21MBOAT2TNFRSF9ENPEP
Genes (17): TNFRSF9, LTF, NR4A3, SCG5, DNHD1, LBP, CCL19, LIPG, ENPEP, HSPB7, MOGAT1, IL6, STC1, MBOAT2, SAA1, SOCS3, SLC15A2
